Paper: PMC3945963
Source: Rummagene, which extracts columns of genes from supplementary tables. Genes are given as human symbols even where the study used another organism, and not in the table's order.

Column: v1.xml-Table_1-Upstream_Regulator
Genes (13): RRM2B, PADI4, CD24, RNASEH2B, BCAS2, BCL2L12, CHEK2, TOPBP1, TP53, BRCA1, CDKN2A, RPL22, TP73
